Paper: PMC5292006
Gene lists read by software from the paper's tables and supplementary files (Rummagene). Names were converted to human gene symbols, whatever the organism studied; row order is not kept.

Column: 13148_2017_314_MOESM4_ESM.xlsx-Sheet1-Promoter_name
Genes (115): CYFIP2, VWA5B2, XIRP2, TBC1D5, FGFBP2, LRRC15, CYP8B1, BMP10, MCHR2, PRKG2, SH2B2, RNASE11, GLIS1, MORC1, HSD17B4, CCR10, SLIT1, IQCF5, OR8H2, SPN, TUBB, VWA3B, SEMA5B, PLEKHA6, GRM6, F11, CSF3R, LAIR1, MYO15B, MAK, PRKAG3, LHCGR, DOC2A, SYNE1, P2RY14, AGO1, TLR9, PRB2, APOBR, ELMO1, SLC26A1, OR52W1, CCDC39, RHOH, PSMB8, OR51E1, IL9, MTHFD1L, GPR35, FCRL6, CTLA4, BFSP2, IL24, IBA57, CLN3, LILRA2, TNFSF14, GSTA3, SLC49A3, SDC2, SLC35G2, OR4K1, IDUA, PAPOLB, CNTNAP1, CD86, RUNX3, NECTIN3, PM20D1, NKD2, SCIN, NACA2, TKT, SLAMF1, RD3, CD22, OR2Z1, GABRA1, OR9Q2, LYRM9, GPR156, PRB1, MITF, REG3G, TNFRSF4, DNAJB8, ANXA6, FIMP1, HMHB1, TNF, OR4D6, AKR1D1, GZMA, KCNK2, EYS, OR2T11, HK3, POTEF, CLNK, ABCG8, THAP6, CAMK2B, BGLAP, KLHL23, ZAP70, THSD7B, MPIG6B, WIPF3, CACNA2D3, CCM2, NUP210, OR51A2, PIK3R5, CYS1, UROC1

Column: 13148_2017_314_MOESM6_ESM.docx-0-GENE
Genes (16): ZSCAN31, CD28, ZNF154, CTDSP1, CTLA4, RUNX1, TLR1, LDLRAD4, TNF, RPP30, LXN, PTPN22, CD86, ZNF577, CD80, IL6

Column: 13148_2017_314_MOESM5_ESM.docx-0-Gene_Promoter
Genes (13): SLAMF1, MFAP2, ZSCAN31, AIM2, PIWIL1, LXN, PTPN22, SPATA13, SPNS3, LDLRAD4, ZNF577, LHX1, MYH14
